Paper: PMC11150080
Gene lists read by software from the paper's tables and supplementary files (Rummagene). Names were converted to human gene symbols, whatever the organism studied; row order is not kept.

Column: CNR2-7-e2108.nxml-TABLE_1-Gene
Genes (26): TRPC1, TRPC6, TRPC4, TRPV2, TRPM2, MCOLN1, TRPV3, TRPM1, TRPV6, TRPV4, TRPM6, TRPM7, TRPC5, TRPM4, TRPM5, TRPC3, MCOLN3, MCOLN2, TRPC7, TRPM8, TRPV5, PKD2, TRPA1, TRPV1, TRPM3, PKD1

Column: CNR2-7-e2108-s001.docx-0-Names
Genes (6): ITGB6, CXCL6, TRPM8, SLC34A2, MMP7, FGF19
